Gene lists read by software from the paper's tables and supplementary files (Rummagene). Names were converted to human gene symbols, whatever the organism studied; row order is not kept.

Genes (12): C11orf65, CD44, CD63, CEACAM8, CR1, CXCR1, CXCR2, FCGR1A, FUT4, ITGB2, PTPRC, SELL
Column: 12931_2017_Article_586.nxml--Activation_markers
Caption: two COPD groups; the expression of several activation markers were not significantly different (Table **3**)  The activation markers on (unstimulated) peripheral neutrophils between COPD group 1 and COPD group 2MFICD11bCD18CD64CD66bActive FcγRIICD32CXCR1CD62LCD45CXCR2CD35CD15CD63CD44N29

Paper: PMC5440930
